Gene lists read by software from the paper's tables and supplementary files (Rummagene). Names were converted to human gene symbols, whatever the organism studied; row order is not kept.

Genes (17): ACTN1 ANXA1 FAU FEN1 IQGAP1 LASP1 MRTO4 P4HB PPIB PXN SYNCRIP TGFB1I1 TGM2 TLN1 VASP VCL ZYX
Column: NIHMS65191-supplement-Supplementary_Table_10.xlsx-Supplementary_Table_10a-Supplementary_Table_10_Adhesome_components_identified_in_other_adhesion_protein_datasets
Caption: overlap with datasets that represent other types of IAC29-31, such as podosomes and invadopodia (**Supplementary Table 10**)

Genes (35): ACTB ACTN1 ARF1 ARPC2 CFL1 CORO1B CSRP1 DNM2 EZR FERMT3 FLNA GRB2 ITGAX ITGB2 LASP1 LRP1 MSN MYH9 PABPC1 PFN1 PTPN11 PTPN6 PXN RAC1 RACK1 SDCBP SLC3A2 SRC TGFB1I1 TLN1 TUBA1A VASP VCL VIM ZYX
Column: NIHMS65191-supplement-Supplementary_Table_10.xlsx-Supplementary_Table_10b-Supplementary_Table_10_Adhesome_components_identified_in_other_adhesion_protein_datasets
Caption: overlap with datasets that represent other types of IAC29-31, such as podosomes and invadopodia (**Supplementary Table 10**)

Genes (64): ABI1 ARHGAP35 ARHGEF6 ARPC2 ASAP2 BCAR1 CALR CAV1 CBL CRK CRKL CSRP1 DNM2 ENAH EZR FLNA GIT1 GRB2 HSPA2 HSPB1 INPPL1 IRS1 ITGA2 ITGA3 ITGA4 ITGA6 ITGB4 ITGB5 LGALS8 LIMS2 LPXN LYN MAPK1 MYH9 NCK2 NUDT16L1 PAK1 PARVB PIK3CA PLCG1 PLEC PPM1F PPP2CA PRNP PTPN1 PTPN11 PTPN12 PTPN2 RAC1 RASA1 RAVER1 RHOA ROCK1 SH3KBP1 SLC3A2 SORBS2 SRC STAT3 SVIL SYNM TNS1 TNS2 TUBA1B VIM
Column: NIHMS65191-supplement-Supplementary_Table_7.xlsx-Supplementary_Table_7-Supplementary_Table_7_Consensus_adhesome_protein_binding_partners_of_non-consensus_meta-adhesome_proteins
Caption: kindlin-ILK interaction. In addition, non-consensus meta-adhesome proteins are known to interact with consensus components (**Supplementary Table 7**)

Genes (60): ACTN1 ACTN4 ALYREF ANXA1 ARHGEF7 BRIX1 CALD1 CNN2 CSK DDX18 DDX27 DIMT1 DNAJB1 FAU FBLIM1 FEN1 FERMT2 FHL2 FHL3 FLNC GIT2 H1-10 HP1BP3 ILK IQGAP1 ITGA5 ITGAV ITGB1 ITGB3 LASP1 LIMD1 LIMS1 LPP MRTO4 P4HB PALLD PARVA PDLIM1 PDLIM5 PDLIM7 PLS3 POLDIP3 PPIB PTK2 PXN RPL23A RSU1 SIPA1 SORBS1 SORBS3 SYNCRIP TES TGFB1I1 TGM2 TLN1 TNS3 TRIP6 VASP VCL ZYX
Column: NIHMS65191-supplement-Supplementary_Table_4.xlsx-Supplementary_Table_4-Supplementary_Table_4_The_consensus_adhesome; NIHMS65191-supplement-Supplementary_Table_4.xlsx-Supplementary_Table_4-Unnamed_3; NIHMS65191-supplement-Supplementary_Table_9.xlsx-Supplementary_Table_9a-Supplementary_Table_9_Effects_of_myosin_II_inhibition_on_integrin_adhesion_complex_composition
Caption: datasets (excluding ECM components), which resulted in a consensus integrin adhesome comprising 60 proteins (**Supplementary Table 4**)

Genes (2368): AAK1 AAMP AARS1 AARSD1 AATF ABCC4 ABCE1 ABCF1 ABCF2 ABCF3 ABCG2 ABHD14B ABI1 ABLIM1 ABT1 ACACA ACADS ACADVL ACAN ACAT1 ACAT2 ACIN1 ACLY ACO1 ACO2 ACOT13 ACOT2 ACOT7 ACP1 ACSL3 ACTB ACTBL2 ACTG1 ACTL6A ACTN1 ACTN4 ACTR10 ACTR1A ACTR2 ACTR3 ADAMTS1 ADAMTS2 ADAMTS4 ADAMTS5 ADAMTSL4 ADD1 ADD2 ADH5 ADM ADSL ADSS2 AEBP1 AEN AFAP1 AFAP1L1 AFAP1L2 AFDN AFF4 AGAP3 AGO2 AHCY AHNAK AHNAK2 AHSA1 AIF1L AIFM1 AIMP1 AIMP2 AIP AK1 AK2 AKAP12 AKAP9 AKR1A1 AKR1B1 AKR1B10 AKR1C1 AKR7A2 AKT2 AKTIP ALCAM ALDH16A1 ALDH18A1 ALDH1A3 ALDH1B1 ALDH1L2 ALDOA ALDOC ALKBH5 ALYREF AMPD2 AMY1A ANGPT1 ANGPTL2 ANK2 ANK3 ANKFY1 ANKHD1 ANKRD17 ANKS1A ANLN ANP32B ANP32E ANPEP ANXA1 ANXA11 ANXA2 ANXA5 ANXA6 ANXA7 ANXA8 AP1B1 AP1G1 AP1M1 AP1S1 AP1S2 AP2A1 AP2A2 AP2B1 AP2M1 AP2S1 AP3M1 AP3S2 APC APEH APEX1 API5 APOBEC3C APOL2 APPL1 AQP1 ARAP1 ARCN1 ARF4 ARF6 ARFGAP2 ARFGAP3 ARFGEF1 ARFGEF2 ARGLU1 ARHGAP21 ARHGAP22 ARHGAP24 ARHGAP29 ARHGAP31 ARHGAP35 ARHGDIA ARHGEF1 ARHGEF11 ARHGEF2 ARHGEF40 ARHGEF6 ARHGEF7 ARL1 ARL15 ARL2 ARL8A ARL8B ARMC1 ARMC9 ARPC1B ARPC2 ARPC3 ARPC4 ARPC5 ARPC5L ARPP19 ASAP2 ASB9 ASCC1 ASCC3 ASF1A ASF1B ASNS ASPSCR1 ATAD3A ATG101 ATG4B ATG7 ATIC ATP1A1 ATP1B1 ATP2A2 ATP2B1 ATP5F1A ATP5F1B ATP5F1C ATP5MK ATP6V0A1 ATP6V0D1 ATP6V1A ATP6V1B2 ATP6V1C1 ATP6V1D ATP6V1E1 ATP6V1H ATR ATXN10 ATXN2 AUP1 AURKA AURKAIP1 BAG1 BAG2 BAG6 BAIAP2 BASP1 BAX BAZ1B BAZ2A BCAP31 BCAR1 BCAS2 BCL7C BCLAF1 BIRC6 BLVRA BMP1 BMP2K BOLA1 BOP1 BPNT1 BRCC3 BRIX1 BRK1 BSG BST2 BTF3L4 BUB3 BUD23 BUD31 BYSL BZW1 BZW2 C19orf53 C1QBP C1QTNF1 C3 C6 C8B CAB39 CACYBP CAD CALD1 CALM1 CALR CALU CAMK2D CAMK2G CAMSAP2 CAND1 CAND2 CAP1 CAPN2 CAPN6 CAPZA1 CAPZA2 CAPZB CARM1 CARS1 CAV1 CBFB CBL CBR1 CBR3 CBX1 CBX3 CBX5 CBX8 CC2D1B CCDC102A CCDC124 CCDC136 CCDC137 CCDC22 CCDC59 CCDC80 CCDC86 CCDC9 CCL20 CCN1 CCN2 CCNB1 CCNK CCNL1 CCT2 CCT4 CCT5 CCT6A CCT7 CCT8 CD109 CD2AP CD44 CD59 CDA CDC27 CDC37 CDC42BPA CDC42BPB CDC5L CDC73 CDH11 CDH2 CDH3 CDIPT CDK4 CDK7 CDKN2A CDKN2AIP CDON CDV3 CELF1 CELF2 CEP170 CEP350 CFDP1 CFL1 CFL2 CGGBP1 CGNL1 CHCHD3 CHD1 CHD3 CHD5 CHERP CHM CHMP1A CHMP2A CHMP2B CHMP3 CHMP4B CHMP5 CHMP6 CHORDC1 CHTOP CIAO1 CIAO2B CIAPIN1 CIP2A CIRBP CKAP4 CKAP5 CLASP1 CLASP2 CLIC1 CLIC2 CLIC4 CLIC5 CLINT1 CLIP1 CLNS1A CLTA CLTB CLTC CLUH CMAS CMPK1 CMSS1 CNBP CNN1 CNN2 CNN3 CNNM4 CNOT1 CNOT11 CNOT12 CNOT2 CNOT7 CNOT8 CNOT9 CNP CNPY2 COBLL1 COG1 COL11A1 COL12A1 COL14A1 COL16A1 COL18A1 COL19A1 COL1A1 COL1A2 COL2A1 COL3A1 COL4A1 COL4A2 COL5A1 COL5A2 COL6A1 COL6A2 COL6A3 COL8A1 COLEC12 COLGALT1 COMMD4 COMMD7 COMMD9 COMT COPA COPB1 COPB2 COPE COPG1 COPS2 COPS3 COPS4 COPS5 COPS6 COPS7A COPS8 CORO1B CORO1C CORO2A COX4I1 COX6C COXFA4 CPNE1 CPSF2 CPSF3 CPSF6 CPSF7 CPXM2 CPZ CRCP CRIP2 CRISPLD2 CRK CRKL CRLF1 CRNKL1 CRTAP CRYAB CS CSDE1 CSE1L CSK CSNK1A1 CSNK1D CSNK1E CSNK2A1 CSNK2B CSPG4 CSRP1 CSRP2 CST1 CST2 CSTB CSTF2 CTH CTHRC1 CTNNA1 CTNNB1 CTNNBL1 CTNND1 CTPS1 CTPS2 CTSK CTTN CTTNBP2NL CTU2 CUL1 CUL4B CXCL10 CXCL12 CYB5R3 CYC1 CYFIP1 CYGB CYRIB CYTH3 DAB2 DAB2IP DAPK3 DARS1 DBN1 DBNL DBR1 DCAF7 DCLK1 DCPS DCTN1 DCTN2 DCTN3 DCTN4 DCUN1D1 DCUN1D5 DDAH1 DDX1 DDX17 DDX18 DDX19A DDX21 DDX23 DDX27 DDX31 DDX39B DDX3X DDX41 DDX42 DDX47 DDX49 DDX5 DDX50 DDX55 DDX56 DDX6 DECR1 DENND10 DENND1A DENND2A DENND2B DERA DES DHX15 DHX16 DHX30 DHX36 DHX37 DHX38 DHX40 DHX9 DIAPH1 DIMT1 DIP2B DIS3 DKC1 DKK1 DLAT DLD DLG1 DLG3 DLST DMD DNAAF5 DNAJA3 DNAJB1 DNAJB11 DNAJB4 DNAJB6 DNAJC13 DNAJC24 DNAJC3 DNAJC7 DNAJC8 DNAJC9 DNM1L DNM2 DNMT1 DNPEP DOCK5 DOCK7 DPM1 DPY30 DPYSL2 DPYSL3 DRG1 DST DSTN DTX3L DTYMK DUSP3 DYNC1H1 DYNC1I2 DYNC1LI1 DYNC1LI2 DYNLL1 DYNLL2 DYNLT1 DYNLT3 DYRK1A EBNA1BP2 ECHS1 ECM1 ECPAS EDC4 EDF1 EEA1 EED EEF1A1 EEF1B2 EEF1D EEF1E1 EEF2 EEFSEC EFEMP2 EFHD2 EFR3A EFTUD2 EHBP1 EHBP1L1 EHD2 EHD4 EIF1 EIF1AX EIF2A EIF2B1 EIF2B5 EIF2D EIF2S1 EIF2S2 EIF2S3 EIF3B EIF3F EIF3G EIF3H EIF3I EIF3J EIF3K EIF3M EIF4A1 EIF4B EIF4E EIF4ENIF1 EIF4G3 EIF4H EIF5 EIF5A EIF5B ELAVL1 ELN ELOB ELOC ELP1 ELP3 EMD EMG1 EMILIN1 EMILIN2 EMP3 ENAH ENO1 ENO3 ENPEP ENPP2 ENY2 EPB41 EPB41L1 EPB41L2 EPB41L3 EPB41L5 EPHA3 EPM2AIP1 EPN1 EPRS1 EPS15 EPS15L1 EPS8 ERBIN ERC1 ERGIC1 ERH ERI1 ERLIN1 ERLIN2 ERP44 ESD ESPL1 ESYT1 ESYT2 ETF1 ETFB EVL EWSR1 EXOC3 EXOC4 EXOC6B EZR FADD FAF1 FAF2 FAM111A FAM193A FAM32A FAM91A1 FARP1 FARSA FARSB FASN FAU FBL FBLIM1 FBLL1 FBLN1 FBLN2 FBLN7 FBN1 FBN2 FBXL6 FBXL8 FBXW10 FCF1 FDFT1 FDPS FEN1 FERMT2 FERMT3 FGB FGF2 FGG FHL1 FHL2 FHL3 FHOD1 FIBP FKBP10 FKBP15 FKBP1A FKBP2 FKBP3 FKBP4 FKBP5 FKBP9 FLII FLNA FLNB FLNC FLOT1 FLOT2 FLT1 FMNL2 FMNL3 FN1 FNTA FNTB FRG1 FRMD4A FSCN1 FTSJ3 FUBP1 FUBP3 FUS FXR2 FYTTD1 G3BP1 G3BP2 G6PD GABPA GAK GALE GALK1 GAPVD1 GAR1 GART GAS2 GAS7 GATAD2A GATAD2B GBF1 GBP2 GBP6 GCC2 GCLM GCN1 GDF15 GDI1 GDI2 GEMIN2 GEMIN4 GEMIN5 GET4 GFPT1 GFUS GGA2 GID8 GIGYF2 GIT1 GIT2 GLIPR2 GLO1 GLOD4 GLRX GLRX3 GLS GLUD1 GLYR1 GMPPA GMPS GNA11 GNA13 GNAI2 GNAI3 GNAO1 GNAQ GNAS GNB1 GNB4 GNL1 GNL2 GNL3 GNL3L GNPDA1 GNPDA2 GNPNAT1 GOLGA4 GOLGA7 GOLGB1 GOLPH3 GORASP2 GOT1 GPD1L GPD2 GPHN GPI GPS1 GPX4 GRB10 GRB14 GRB2 GRHPR GRN GRWD1 GSK3B GSN GSPT1 GSR GSS GSTK1 GSTM3 GSTO1 GSTP1 GTF2B GTF2H4 GTF2I GTF2IRD1 GTPBP4 GTSE1 GULP1 H1-0 H1-1 H1-10 H1-2 H1-4 H1-5 H1-6 H2AC1 H2AC21 H2AX H2AZ2 H2BC11 H2BC12 H3-3A H3C2 HADHA HADHB HARS1 HAUS1 HAUS5 HBA1 HDAC1 HDAC7 HDGF HDGFL3 HEATR1 HEATR3 HECTD1 HELLS HELZ2 HERC2 HGF HGH1 HGS HIP1 HIP1R HIVEP2 HK1 HK2 HLA-A HLA-DRB1 HMBS HMCN1 HMGA1 HMGA2 HMGB1 HMGB2 HMGB3 HMGN2 HNRNPA0 HNRNPA1 HNRNPA2B1 HNRNPA3 HNRNPAB HNRNPC HNRNPD HNRNPDL HNRNPF HNRNPH1 HNRNPH2 HNRNPH3 HNRNPK HNRNPL HNRNPLL HNRNPM HNRNPR HNRNPU HNRNPUL2 HOOK3 HP1BP3 HPCAL1 HPRT1 HSD17B11 HSD17B4 HSPA14 HSPA1A HSPA1L HSPA2 HSPA4 HSPA4L HSPA5 HSPA8 HSPA9 HSPB1 HSPBP1 HSPG2 HSPH1 HTRA1 HTRA3 HUWE1 HYOU1 HYPK IARS1 IDH1 IDH2 IDH3B IDI1 IFIT1 IFITM3 IFRD1 IGF2 IGF2BP1 IGF2BP3 IGF2R IGFBP2 IGFBP3 IGFBP4 IGFBP5 IGFBP6 IGFBP7 IGSF8 IK IKBIP IKBKB IKBKG ILF2 ILF3 ILK IMMT IMP4 IMPDH1 IMPDH2 INA INPP5F INPPL1 INTS10 IPO4 IPO5 IPO7 IPO8 IPO9 IQGAP1 IQGAP2 IQGAP3 IRF2BP2 IRF2BPL IRS1 IRS2 ISG20 ISG20L2 IST1 ITCH ITGA2 ITGA3 ITGA4 ITGA5 ITGA6 ITGAV ITGB1 ITGB3 ITGB4 ITGB5 ITIH5 ITPR3 ITPRID2 ITSN1 ITSN2 IVNS1ABP JAK1 KANK1 KANK2 KARS1 KAT2B KATNB1 KCNAB2 KDELR2 KHDRBS1 KIAA1217 KIDINS220 KIF13B KIF14 KIF15 KIF16B KIF1C KIF22 KIF23 KIF27 KIF2A KIF2B KIF2C KIF3B KIF5C KIFC1 KIN KIRREL1 KLC1 KLC2 KLHDC4 KNDC1 KNSTRN KNTC1 KPNA1 KPNA2 KPNA3 KPNA4 KPNB1 KRAS KRR1 KRT1 KRT10 KRT18 KRT19 KRT2 KRT31 KRT5 KRT71 KRT81 KTN1 LAMA2 LAMA5 LAMB1 LAMB2 LAMC1 LAMP1 LAMTOR1 LAP3 LARP4 LARP4B LARP7 LARS1 LASP1 LBP LBR LCP1 LDHA LDHB LENG1 LGALS1 LGALS3 LGALS8 LGALS9 LIG1 LIMA1 LIMD1 LIMD2 LIMS1 LIMS2 LIN7C LLPH LMAN2 LMCD1 LMNA LMNB1 LMNB2 LMO7 LONP1 LONP2 LOX LOXL1 LOXL2 LOXL4 LPP LPXN LRBA LRCH1 LRPPRC LRRC1 LRRC15 LRRC47 LRRC57 LRRC59 LRRC8C LRRFIP1 LRRFIP2 LRWD1 LSG1 LSM12 LSM14A LSM14B LSM3 LSM4 LSM7 LTBP1 LTBP2 LTN1 LUC7L LUC7L2 LUC7L3 LUZP1 LYAR LYN LZTFL1 MACF1 MACROH2A1 MACROH2A2 MAGEA4 MAGED2 MAGOH MAGOHB MAK16 MAMDC2 MAN2C1 MANF MAP1B MAP1S MAP2K2 MAP2K3 MAP2K4 MAP4 MAP4K4 MAP6 MAP7D1 MAPK1 MAPRE1 MAPRE2 MARCKS MARCKSL1 MARK2 MAT2A MAT2B MATN2 MATR3 MBNL1 MBP MCAM MCM2 MCM3 MCM6 MCTS1 MDH1 MDH2 MDK MDN1 MECP2 MED22 MED23 MEGF6 MELK METAP1 METAP2 METTL1 METTL13 METTL16 MFGE8 MGP MICAL3 MICALL2 MICU2 MIF MKI67 MLST8 MME MMGT1 MMP1 MMP2 MMS19 MOB1B MOB4 MOCS3 MOGS MON2 MORF4L1 MORF4L2 MOV10 MPDZ MPG MPHOSPH10 MPP1 MPRIP MPZ MRGBP MRI1 MRM3 MRPL11 MRPL13 MRPL14 MRPL15 MRPL20 MRPL22 MRPL33 MRPL34 MRPL39 MRPL46 MRPL49 MRPS11 MRPS12 MRPS15 MRPS16 MRPS21 MRPS23 MRPS28 MRPS34 MRPS6 MRTO4 MSH6 MSI2 MSN MSTO1 MT-CO2 MTA1 MTAP MTCH2 MTCL1 MTHFD1 MTMR6 MTPN MTREX MTX1 MTX2 MUC5AC MVB12A MVP MXRA5 MYADM MYBBP1A MYD88 MYEF2 MYH1 MYH10 MYH11 MYH14 MYH2 MYH6 MYH9 MYL12A MYL12B MYL4 MYL6 MYL6B MYL9 MYLK MYO1B MYO1C MYO1D MYO1E MYO5A MYO6 MYO9A MYO9B MYOF NAA10 NAA15 NAA16 NAA38 NAA40 NACA NAGK NANS NAP1L1 NAP1L4 NAPA NAPG NARS1 NAT10 NCAPD2 NCAPG NCAPH NCBP1 NCBP2 NCK1 NCK2 NCKAP1 NCKIPSD NCOA5 NDRG1 NDUFA12 NDUFA2 NDUFA5 NDUFA9 NDUFB7 NDUFS3 NDUFV2 NECAP2 NEFM NEK7 NELFB NELFCD NES NF1 NFIC NFKB2 NGDN NHLRC2 NHP2 NHSL1 NIBAN1 NIBAN2 NID1 NID2 NIFK NIN NIP7 NIT2 NLE1 NLN NME1 NMRAL1 NMT1 NOB1 NOC2L NOC4L NOL10 NOL12 NOL7 NOLC1 NONO NOP10 NOP14 NOP16 NOP2 NOP53 NOP56 NOP58 NOP9 NOSIP NPEPPS NPLOC4 NPM1 NQO1 NR2F2 NRAS NSA2 NSDHL NSF NSFL1C NSMCE3 NSUN2 NSUN5 NT5C2 NT5C3B NT5E NTAN1 NTMT1 NTN1 NTN4 NTPCR NUBP2 NUCLEOLIN NUDC NUDT16L1 NUDT2 NUDT21 NUDT3 NUDT5 NUFIP2 NUMA1 NUP133 NUP155 NUP160 NUP205 NUP210 NUP35 NUP43 NUP50 NUP54 NUP85 NUP93 NXF1 NXF2 NXT1 OARD1 OAT OGA OGDH OGT OLA1 OLFML3 ORC2 OSBPL1A OSBPL9 OSGEP OSTC OSTF1 OTUB1 OTUD6B OTUD7B OXR1 OXSR1 P3H1 P3H4 P4HA1 P4HA2 P4HB PA2G4 PABPC4 PABPN1 PACS1 PACSIN2 PAFAH1B1 PAFAH1B2 PAICS PAIP1 PAK1 PAK1IP1 PAK2 PAK4 PALLD PALM PALM2AKAP2 PAMR1 PANK4 PARD3 PARG PARK7 PARP1 PARP2 PARP3 PARP9 PARVA PARVB PAWR PCBD1 PCBP2 PCID2 PCK2 PCLAF PCM1 PCMT1 PCNA PCNP PCNT PCOLCE PCYT1A PDAP1 PDCD10 PDCD11 PDCD5 PDCD6IP PDCL3 PDE12 PDE1C PDE6D PDGFRB PDHB PDIA3 PDIA6 PDLIM1 PDLIM2 PDLIM4 PDLIM5 PDLIM7 PDRG1 PDS5A PDS5B PDXDC1 PDXK PEA15 PEAK1 PEBP1 PELP1 PES1 PEX11B PEX14 PFDN2 PFKL PFKM PFKP PGAM1 PGAM5 PGD PGK1 PGLS PGM2 PHB1 PHGDH PHLDA3 PHLDB1 PHLDB2 PHPT1 PI4KA PICALM PIK3C2A PIK3CA PIK3CB PIK3R2 PIK3R4 PIN1 PIP4K2C PITPNA PITPNB PKM PKN1 PKN2 PKP2 PKP4 PLA2G4A PLAC9 PLAT PLCD3 PLCG1 PLEC PLEKHA2 PLEKHH2 PLEKHO2 PLGRKT PLIN2 PLIN3 PLK1 PLOD1 PLOD2 PLOD3 PLP2 PLPP1 PLPP2 PLPP3 PLRG1 PLS3 PMFBP1 PML PMVK PNKP PNN PNO1 PODNL1 POLD1 POLD2 POLDIP2 POLDIP3 POLR1C POLR1D POLR2A POLR2B POLR2C POLR2D POLR2G POLR2H POP1 POR POSTN PPA1 PPAN PPFIA1 PPFIBP1 PPIA PPIB PPID PPIH PPM1F PPME1 PPP1CA PPP1CB PPP1CC PPP1R12A PPP1R12C PPP1R18 PPP1R7 PPP1R9B PPP2CA PPP2CB PPP2R1A PPP2R1B PPP2R2A PPP2R5A PPP2R5C PPP2R5D PPP3CA PPP4C PPP5C PPP6C PRAG1 PRC1 PRDX1 PRDX3 PRDX4 PRDX5 PRDX6 PRELP PREP PREX1 PRIM1 PRKAA1 PRKACB PRKAG1 PRKAR1A PRKAR2A PRKAR2B PRKCB PRKCD PRKCI PRKD3 PRMT1 PRMT3 PRMT5 PRNP PRPF19 PRPF3 PRPF31 PRPF4 PRPF40A PRPS2 PRRC2A PRRX1 PRSS12 PRSS23 PSAT1 PSIP1 PSMA2 PSMA4 PSMA5 PSMA6 PSMB1 PSMB2 PSMB3 PSMB4 PSMB5 PSMB7 PSMB9 PSMC1 PSMC3 PSMC4 PSMC5 PSMC6 PSMD1 PSMD10 PSMD11 PSMD12 PSMD13 PSMD14 PSMD2 PSMD3 PSMD4 PSMD5 PSMD6 PSMD7 PSMD8 PSMD9 PSME2 PSME3 PSMG1 PSMG2 PSPC1 PSPH PTBP1 PTBP3 PTGES3 PTGFRN PTK2 PTK7 PTP4A1 PTP4A2 PTPA PTPN1 PTPN11 PTPN12 PTPN2 PTPN23 PTPN9 PTPRA PTPRK PTPRS PUF60 PUM1 PUM3 PURA PURB PUS1 PUS7 PXDN PXK PXN PYCR3 PYGB PYM1 PZP QDPR QKI QPCTL RAB10 RAB11A RAB12 RAB18 RAB1A RAB31 RAB32 RAB34 RAB35 RAB3GAP1 RAB5A RAB5B RAB5C RAB7A RABEP1 RABEP2 RAC1 RACGAP1 RAD21 RAE1 RAI14 RALA RALY RANBP1 RANBP2 RANGAP1 RAP1A RAP1B RAP1GDS1 RAP2B RAPGEF1 RARS1 RASA1 RASA3 RASAL2 RAVER1 RBBP4 RBBP7 RBFOX1 RBM10 RBM14 RBM15 RBM17 RBM19 RBM25 RBM28 RBM3 RBM34 RBM39 RBM4 RBM42 RBM8A RBMX RBP1 RCC1 RCC2 RDX REEP6 REXO4 RFC1 RFLNB RGCC RHEB RHOA RHOC RHOG RIN1 RIOK2 RIOX1 RIPK3 RIPOR1 RNASEH2A RNASEH2B RNF213 RNH1 RNMT ROCK1 ROCK2 RPA1 RPA2 RPAP3 RPF1 RPF2 RPIA RPL10 RPL10A RPL12 RPL13A RPL14 RPL15 RPL17 RPL18 RPL19 RPL21 RPL22 RPL22L1 RPL23 RPL23A RPL24 RPL26 RPL27 RPL27A RPL28 RPL29 RPL31 RPL32 RPL35 RPL36 RPL37A RPL38 RPL39 RPL4 RPL5 RPL6 RPL7 RPL7A RPL7L1 RPL8 RPL9 RPLP0 RPLP2 RPN1 RPRD1B RPS10 RPS11 RPS14 RPS15 RPS15A RPS16 RPS17 RPS19BP1 RPS23 RPS24 RPS25 RPS26 RPS27 RPS4X RPS6 RPS6KA3 RPS6KA4 RPS7 RPS8 RRAD RRAGA RRBP1 RRM1 RRM2 RRP1 RRP12 RRP7A RRP8 RRP9 RRS1 RSL1D1 RSU1 RTCA RTN4 RUVBL1 RUVBL2 S100A10 S100A11 S100A13 S100A16 S100A9 SACS SAP18 SAP30BP SAR1A SARM1 SARNP SART1 SBDS SCAF11 SCCPDH SCFD1 SCRIB SCUBE3 SCYL1 SDAD1 SDF2L1 SEC11A SEC22B SEC23A SEC23B SEC23IP SEC24A SEC24C SEC31A SEC61A1 SEC61B SEH1L SEMA3A SEMA3B SEMA3C SEMA3D SEMA3E SEMA3F SEMA3G SEPTIN11 SEPTIN5 SEPTIN6 SEPTIN7 SEPTIN8 SEPTIN9 SERBP1 SERPINB6 SERPINE1 SERPINE2 SERPINF1 SERPINH1 SET SF1 SF3A2 SF3A3 SF3B1 SF3B5 SF3B6 SFN SFPQ SFXN3 SGCD SH2B1 SH3BGRL SH3BP1 SH3GL1 SH3GLB1 SH3KBP1 SH3PXD2A SH3PXD2B SHCBP1 SHROOM2 SIPA1 SIPA1L2 SIRT2 SKIC2 SKIC3 SKIC8 SLAIN2 SLC25A1 SLC25A11 SLC25A24 SLC25A5 SLC25A6 SLC2A1 SLC3A2 SLIT2 SLIT3 SLTM SLX9 SMAD2 SMAD3 SMAP2 SMARCA4 SMARCB1 SMARCC1 SMARCD2 SMC2 SMC3 SMC4 SMCHD1 SMG1 SMG8 SMIM20 SMNDC1 SMPDL3B SMR3B SMS SMTN SMU1 SNAP23 SNAP47 SNAPIN SND1 SNED1 SNF8 SNIP1 SNRNP40 SNRNP70 SNRPA SNRPB SNRPC SNRPD3 SNRPE SNRPN SNTB1 SNTB2 SNU13 SNW1 SNX1 SNX12 SNX17 SNX18 SNX27 SNX3 SNX5 SNX9 SOD1 SON SORBS1 SORBS2 SORBS3 SORD SPAG7 SPAG9 SPAST SPC24 SPCS2 SPECC1 SPECC1L SPIN1 SPR SPRY4 SPTAN1 SPTBN1 SPTBN2 SQSTM1 SRC SRGAP2 SRI SRM SRP14 SRP54 SRP68 SRP72 SRPK1 SRPK2 SRRT SRSF1 SRSF10 SRSF3 SRSF9 SSB SSBP1 SSC5D SSRP1 ST13 STAG1 STAG2 STAM2 STAT1 STAT3 STAT6 STIP1 STK24 STK3 STK38 STMN1 STOM STOML2 STON1 STON2 STRAP STRIP1 STRN STRN3 STRN4 STT3A STUB1 STX4 STXBP3 SUB1 SUGT1 SUN1 SUN2 SUPT4H1 SUPT5H SURF6 SVEP1 SVIL SWAP70 SYMPK SYNCRIP SYNE1 SYNE3 SYNM SYNPO TAB1 TAF15 TAF9 TAGLN TAGLN2 TALDO1 TANC1 TANC2 TARBP1 TARDBP TARS1 TARS3 TBC1D15 TBC1D5 TBC1D8B TBCB TBCD TBCE TBL3 TCEA1 TCF25 TCIRG1 TCOF1 TCP1 TES TFAM TFCP2 TFPI TFPI2 TFRC TGFB1 TGFB1I1 TGFB2 TGFBI TGM2 THBS1 THBS2 THOC1 THOC2 THOC3 THOC5 THOC6 THRAP3 THSD4 THUMPD1 THYN1 TIA1 TIAL1 TIMM50 TIMM8A TIMP2 TIMP3 TINAGL1 TIPRL TJP1 TJP2 TK1 TKT TLN1 TLN2 TLR9 TMA16 TMED10 TMED4 TMED9 TMEM119 TMEM214 TMEM43 TMOD3 TMPO TNC TNFAIP6 TNFRSF11B TNPO1 TNPO2 TNPO3 TNS1 TNS2 TNS3 TNXB TOE1 TOM1 TOM1L2 TOMM20 TOMM34 TOMM70 TOP1 TOP2A TOP2B TOP3B TP53 TP53BP2 TP53RK TPD52L2 TPM1 TPM2 TPM3 TPM4 TPP2 TPPP3 TPR TPT1 TPX2 TRADD TRAF3IP3 TRAP1 TRAPPC3 TRAPPC5 TRIM25 TRIM26 TRIM3 TRIM47 TRIOBP TRIP10 TRIP12 TRIP13 TRIP6 TRMT1 TRMT112 TRMT2A TRNP1 TRPV2 TRRAP TSEN34 TSFM TSGA10 TSLIG3A TSLIG3B TSN TSPO TSPYL5 TSR1 TTC21A TTC3 TTC7A TTC9C TTI1 TTLL12 TTN TUBA1B TUBA1C TUBA4A TUBB2A TUBB3 TUBB4A TUBB4B TUBB6 TUBG2 TUBGCP2 TUBGCP3 TWF1 TXLNA TXN TXNDC17 TXNDC5 TXNL1 TXNRD1 TYMS U2AF1 U2AF2 U2SURP UACA UBA1 UBA5 UBA52 UBAP2 UBAP2L UBE2D3 UBE2I UBE2K UBE2L3 UBE2M UBE2N UBE2S UBE2V2 UBE3A UBL4A UBR4 UBTF UBXN1 UBXN6 UCHL3 UCHL5 UFD1 UFM1 UGDH UGGT1 UGP2 UHRF1 UMPS UNC45A UPF1 UPRT UQCRC1 UQCRC2 UQCRQ UROD USP14 USP15 USP24 USP39 USP5 USP6NL USP9X UTP11 UTP14A UTP15 UTP18 UTP20 UTP23 UTP3 UTP4 UTP6 UTRN UVRAG VAMP3 VAMP5 VAMP8 VAPA VAPB VASN VASP VAT1 VAV2 VBP1 VCAN VCL VCP VCPIP1 VDAC3 VILL VIM VPS13C VPS16 VPS18 VPS25 VPS26A VPS26B VPS26C VPS28 VPS29 VPS35 VPS36 VPS37B VPS37C VPS45 VPS4A VPS4B VPS51 VPS53 VRK1 VTA1 VWA5A WARS1 WASF2 WASHC1 WASHC5 WASL WDFY1 WDR1 WDR3 WDR43 WDR46 WDR72 WDR74 WDR75 WDR77 WDR82 WHR1 WNK1 XAB2 XPO1 XPO5 XPO7 XPOT XPR1 XRCC5 XRCC6 XRN1 XRN2 YARS1 YBX1 YBX3 YES1 YPEL5 YTHDF2 YTHDF3 YWHAB YWHAE YWHAG YWHAH YWHAQ YWHAZ ZC3H15 ZG16B ZNF207 ZNF22 ZNF326 ZNF593 ZNF598 ZNF622 ZNF706 ZNHIT6 ZW10 ZWILCH ZWINT ZYX
Column: NIHMS65191-supplement-Supplementary_Table_3.xlsx-Supplementary_Table_3-Supplementary_Table_3_The_meta-adhesome
Caption: 2,412 proteins observed in at least one IAC proteome and was termed the “meta-adhesome” (**Supplementary Table 3**)

Paper: PMC4663675 (part 1 of 4)
